Gene lists read by software from the paper's tables and supplementary files (Rummagene). Names were converted to human gene symbols, whatever the organism studied; row order is not kept.

Genes (10): PEBP1 BCL2L11 TNFRSF10B EGFR GPX4 TRIM34 SLC7A11 CHRAC1 YY1 BMAL1
Column: biomolecules-15-01069.nxml-Table_1-Target_Gene

Genes (11): CD47 KRAS AKR1C3 VEGFA NR1H4 FGD6 ING5 GALC IL2 CTLA4 FOXP3
Column: biomolecules-15-01069.nxml-Table_3-Target_Gene

Paper: PMC12383853
